Paper: PMC6150368
Gene lists read by software from the paper's tables and supplementary files (Rummagene). Names were converted to human gene symbols, whatever the organism studied; row order is not kept.

Column: molecules-22-01983.nxml--Gene
Caption: following the manufacturer’s protocol. The used primers were designed manually and are presented in **Table 1**  Target and reference genes selected for qPCR. National Center for Biotechnology Information (NCBI) reference sequences, primers, and amplicon sizesCYP1A1CYP1A2CYP3ACYP2BNQO1CBR1AKR1C14GSTA1SULT1A1UGT1AGAPDH
Genes (9): CBR1 CYP1A1 CYP1A2 CYP2B6 CYP3A4 GAPDH GSTA1 NQO1 SULT1A1
